Paper: PMC10753022
Gene lists read by software from the paper's tables and supplementary files (Rummagene). Names were converted to human gene symbols, whatever the organism studied; row order is not kept.

Column: Table_1.xls-Table_S4-Unnamed_2
Caption: including such SNPs, these five gut bacteria were not included in our study ( **Table S1**)  Click here for additional data file
Genes (72): CUL2, ITPR1, PDE4D, PLVAP, ITGA11, KCNA2, PCSK1, ANKRD44, PLCG2, ZDHHC7, PLPPR5, ASB1, LARP1, MEIS1, CAMK1D, PAX2, CPSF4L, SLC39A11, LIG4, SLC38A4, STC1, ISM1, ATG4C, GRM7, EBF2, SORCS2, ZNF423, UBE2E3, ASAP1, DOCK4, UNC13C, EVA1C, WDPCP, SAMD5, ZC3H3, NPAS3, TENT5A, RNF144B, DCAKD, BCL2L14, KLF6, ZBTB16, CDH4, OPN3, WNT5A, BDNF, KIF16B, CD109, HHAT, ALG9, ZFR, PPP4R4, NCOA7, PCDH17, EIF4E3, CLDN11, RHOBTB1, CMTM8, TFAP2D, RUNX1, HPCAL1, GIMAP8, CDH7, DENND2B, FOXL1, SLCO1A2, PRPS1L1, MKLN1, INSIG2, PTPRT, FBXL7, PAK5
